Source: Rummagene, which extracts columns of genes from supplementary tables. Genes are given as human symbols even where the study used another organism, and not in the table's order.

Genes (34): APC BAX BCL2 CASP3 CASP9 CCL2 CISH DIABLO FADD FOS GNA12 GNA13 IL10 IL4 IL6 JUN MAP2K7 MAP3K1 MAPK8 MAPKAPK2 MBTPS1 MDM2 PTK2 PTPA RALA RALBP1 RALGDS SMAD7 SOD1 SPHK1 STAT3 TGFB1 VEGFA ZHX2
Column: Table_1.xlsx-Sheet1-Supplementary_Table_1_The_simulation_of_Linagliptin_intervention_in_colorectal_cancer_Boolean_network_genes
Caption: Click here for additional data file

Paper: PMC7062795
